Paper: PMC10042873
Source: Rummagene, which extracts columns of genes from supplementary tables. Genes are given as human symbols even where the study used another organism, and not in the table's order.

Column: 41467_2023_37379_MOESM6_ESM.xlsx-Sheet1-Supplementary_data_3
Caption: rapidly evolving tumor subpopulation. In this subpopulation, differential expression analyses identified a panel of 1**3**  Supplementary Data 3
Genes (170): AHNAK2, ARF5, ARHGEF5, ARPC1A, ASPH, ATP5MJ, ATP6V0C, B2M, BAG3, BRD2, BRI3, C12orf75, C19orf33, CALML3, CAPG, CAPRIN1, CAPZA2, CAPZB, CCN1, CCND1, CD74, CD9, CHCHD10, CLCA2, COL1A2, COL4A2, COL5A2, COL7A1, COX6B1, COX7B, CYCS, DNTTIP2, DSP, DYNLL1, EEF1G, EGFR, EIF4G1, ENAH, ENY2, ERH, FAM3C, FERMT1, FIS1, FUS, GAS6, GNAI1, GNB2, GOLGA4, GOLGB1, GPC1, GTF3A, H1-4, HAT1, HIF1A, HLA-A, HLA-B, HLA-C, HLA-E, HMGCS1, HNRNPC, HSPA1A, HSPA1B, HSPA6, HSPA8, HSPH1, HTRA1, IER2, IFI6, IFITM1, IFNGR2, IGF2R, IGFBP7, ISG15, JAG1, L1CAM, LAD1, LCP1, LDHB, LGALS7B, MARCKS, MCL1, MET, METRN, MKI67, MRPL51, MT-ATP6, MT-ATP8, MT-CO1, MT-CO2, MT-CO3, MT-CYB, MT-ND1, MT-ND2, MT-ND4, MT-ND4L, MT-ND5, MT-ND6, MTDH, MYL9, MYO10, MYO1B, NBEAL1, NDUFAF3, NDUFV2, NEDD8, NENF, NFE2L2, OAZ1, OCIAD2, ODC1, OPN3, PCSK7, PDCD6, PDGFA, PDIA4, PEA15, PMEPA1, POLR1D, POLR2L, PPIG, PRRC2C, PSMA7, PSMB9, PSME1, PSME2, RAB31, RAI14, RBP1, RPL12, RPL26, RPL38, RPL5, RPS10, RPS21, RPS29, RPS7, S100A14, SAP18, SEMA3C, SH3PXD2A, SLC7A5, SLK, SMARCC1, SPATS2L, SPTAN1, SPTBN1, SRP72, SRRM2, SRSF11, STK24, STMP1, TAGLN, THRAP3, TIMP3, TM9SF2, TMEM14C, TNFAIP3, TNFSF10, TNS4, TOMM5, TUBA4A, UBA52, UBE2S, UBL5, USP22, VAPA, VIM, WARS1, WASF2, ZFP36L2
